Paper: PMC5896562 (part 16 of 67)
Gene lists read by software from the paper's tables and supplementary files (Rummagene). Names were converted to human gene symbols, whatever the organism studied; row order is not kept.

Column: NIHMS882515-supplement-Supp_Table_4.xlsx-GSEA_Genesets_Analyzed-ATP5H
Caption: to annotate differentially enriched biological pathways (Fig. 2b, c, Extended Data Fig. 4, and **Supplementary Table 4a–f**)
Genes (1835): AADAT, AAMDC, ABCB8, ABCD1, ABCF2, ABHD14A, ABHD2, ABL1, ABR, ACAA2, ACADSB, ACADVL, ACAN, ACAT2, ACLY, ACOT13, ACOX1, ACP5, ACP6, ACSBG1, ACTB, ACTN1, ACTN4, ACTR1B, ACTR6, ACVR1, ACVR2A, ADA, ADAM10, ADAM17, ADAM23, ADAMTS3, ADCY2, ADCY9, ADD2, ADH5, ADISSP, ADM, ADORA2A, ADSS2, AGFG1, AGO1, AGPAT2, AGPAT4, AGRN, AHR, AIF1L, AKAP11, AKAP12, AKAP5, AKT1S1, AKT2, ALAS1, ALCAM, ALDH2, ALDH4A1, ALDOA, ALDOC, ALG13, ALG8, AMD1, ANAPC11, ANAPC5, ANGPT1, ANGPTL4, ANKH, ANKRD13D, ANKRD37, ANKRD44, ANLN, ANTXR2, ANXA2, ANXA5, ANXA6, AP2S1, AP5S1, APAF1, APBB2, APBB3, APCDD1, APEX1, APLP1, APOBEC3F, APOC2, APOD, APP, AQR, ARAF, ARAP1, ARAP2, ARFGEF2, ARFIP1, ARFRP1, ARHGAP1, ARHGAP22, ARHGAP35, ARHGDIA, ARHGDIB, ARHGEF10L, ARHGEF18, ARIH1, ARL2BP, ARL6IP1, ARL8A, ARMCX4, ARRB2, ASAP1, ASIC4, ASXL2, ATF1, ATF4, ATF7IP, ATG14, ATG4A, ATG4D, ATG5, ATL3, ATP11B, ATP1B1, ATP2A3, ATP2B4, ATP2C1, ATP5MC3, ATP5MG, ATP5PF, ATP5PO, ATP6V0E1, ATP6V1A, ATP6V1B1, ATP6V1E1, ATP6V1H, ATP7A, ATP7B, ATP8A1, ATR, ATXN2, ATXN2L, AUH, AURKA, AURKB, AUTS2, B2M, B3GALT4, B4GALT2, BAK1, BANP, BARD1, BAX, BAZ1A, BAZ1B, BAZ2A, BBC3, BCAT1, BCAT2, BCL2L1, BHLHE40, BIK, BIRC3, BIRC7, BLM, BLOC1S1, BLOC1S2, BLVRA, BMP1, BMP2, BMPR1A, BNIP3, BNIP3L, BOP1, BRCA1, BRCA2, BST1, BTAF1, BTD, BTG2, BTRC, BUB1, BUB1B, BUD23, BZW2, C10orf88, C11orf58, C1QBP, C1QTNF1, C1orf21, C2, C2CD3, C2orf42, C2orf68, C2orf69, CA8, CA9, CADM1, CALM2, CALR, CAMKK2, CAMTA2, CAP1, CAPN3, CAPRIN2, CARD10, CARD8, CARS1, CASP2, CASP3, CASP6, CASP9, CAT, CAV2, CBL, CBLB, CBR3, CBX4, CCAR2, CCDC121, CCDC24, CCDC77, CCDC85B, CCDC86, CCL18, CCN1, CCN2, CCNA2, CCNB1, CCNB2, CCNC, CCND1, CCND3, CCNE2, CCNG1, CCNG2, CCNI, CCNL1, CCS, CCSAP, CCT5, CCT8, CD207, CD22, CD33, CD36, CD55, CD58, CD63, CD68, CD74, CD81, CD82, CD83, CD9, CDC23, CDC37, CDC42, CDC42BPA, CDC42BPG, CDC42EP2, CDC42EP4, CDC45, CDC50A, CDC6, CDCA5, CDCA7, CDCA8, CDH1, CDH13, CDK1, CDK13, CDK18, CDK2, CDK4, CDK5R1, CDK6, CDK7, CDKN1A, CDKN1B, CDKN1C, CDKN2A, CDKN2B, CDKN3, CDT1, CEBPB, CEBPD, CEBPZ, CENPC, CENPF, CENPP, CENPU, CEP57, CEP72, CFLAR, CGAS, CHAF1A, CHCHD4, CHD7, CHDH, CHID1, CHMP1B, CHPT1, CHRNA5, CHST15, CIBAR1, CITED1, CITED2, CLASP1, CLEC2D, CLGN, CLIC1, CLIC4, CLIP4, CLN6, CLP1, CLTA, CMPK2, CNOT10, CNTLN, CNTNAP4, COCH, COG6, COL11A1, COL18A1, COL25A1, COL3A1, COL6A2, COL9A1, COPA, COPZ1, CORO1C, COTL1, COX15, COX5A, COX7C, CPEB4, CPED1, CPM, CPNE7, CPSF2, CPSF3, CPT1A, CREB3L2, CREB3L4, CREBBP, CREM, CS, CSE1L, CSNK1G2, CSNK2B, CTBP2, CTDNEP1, CTDSPL2, CTNNAL1, CTNNB1, CTSF, CTSH, CTSL, CUL1, CUL2, CUL4A, CX3CL1, CYB5A, CYB5R3, CYCS, CYP27A1, CYP4V2, CYP51A1, DAB2, DACH1, DAGLB, DAP, DAPK3, DBN1, DCAF4, DCBLD2, DCTN1, DCTN3, DCX, DDB2, DDIT3, DDR1, DDX18, DDX21, DDX39B, DEK, DENND2B, DENND4A, DFFA, DGKA, DHCR7, DHX9, DIABLO, DIPK1A, DIS3, DIXDC1, DKC1, DLC1, DLGAP5, DLX1, DNAJA1, DNAJA4, DNAJB4, DNAJC10, DNAJC19, DNAJC9, DNALI1, DNM1, DNM3, DNMBP, DNPH1, DOCK1, DOK1, DPCD, DPF2, DPP7, DPYSL3, DPYSL5, DRAM1, DSG2, DST, DTL, DTX4, DTYMK, DUSP12, DUSP16, DUSP2, DUSP22, DUSP5, DUSP6, DUSP7, DUT, DYNLL2, DYNLT3, DYRK1A, E2F1, E2F3, E2F8, ECHDC2, EDC4, EDF1, EEF1B2, EEF1D, EFHC1, EHD4, EID1, EIF1B, EIF2AK1, EIF2AK2, EIF2AK3, EIF2AK4, EIF2B1, EIF2S1, EIF3A, EIF3B, EIF3C, EIF3E, EIF3F, EIF3G, EIF4E, EIF4E2, EIF6, ELL, ELL2, ELMO1, ELMO2, EMILIN2, EMP2, ENKD1, ENOSF1, ENPP2, ENPP3, ENTPD7, ENTREP1, EP300, EPB41L4B, EPHA7, EPHB2, EPM2A, EPN1, EPRS1, ERBB2, ERBB3, ERCC1, ERCC5, ERGIC1, ERN1, ERRFI1, ETHE1, ETNK1, ETS1, ETS2, EVI5, EVL, EXO1, EXOSC2, EXOSC5, EXPH5, EXTL3, EZR, F12, F5, FABP7, FADS1, FADS3, FAF1, FAM114A1, FAM169A, FAM20B, FAM81A, FAM8A1, FAP, FARP2, FASN, FBN1, FBP1, FBRS, FBXO32, FBXO5, FBXO7, FBXO9, FDFT1, FDX1, FEN1, FER, FERMT2, FEZ1, FGD3, FGD4, FGF2, FGF7, FGFR3, FH, FHL2, FIG4, FIGNL1, FKBP4, FKBP5, FKBP9, FKRP, FLNA, FLNB, FN1, FNDC3A, FOS, FOSL2, FOXM1, FOXO1, FOXO3, FOXO4, FPGS, FRS2, FSCN1, FST, FSTL3, FTL, FUCA1, FURIN, FUT4, FUT8, FXN, FXYD3, FXYD5, FYN, FZD2, GAB1, GADD45A, GAL, GAL3ST1, GALK1, GALNT1, GALNT6, GANAB, GAPDH, GAS2, GAS6, GASK1B, GBE1, GBP1, GCA, GCH1, GCHFR, GCLC, GCNT2, GCSH, GDI2, GEN1, GFPT1, GFUS, GGA1, GID4, GINS1, GJC1, GK, GLB1, GLMN, GLRA3, GLRX2, GLUD1, GLUD2, GLUL, GNAI2, GNAI3, GNAQ, GNAS, GNAZ, GNB3, GNB4, GNG12, GNRH1, GNS, GOLGA1, GOLGA4, GOLGB1, GORASP1, GOT1, GOT2, GPAT4, GPATCH2, GPC1, GPI, GPM6B, GPR160, GPSM1, GRB14, GRIA4, GRK2, GSAP, GSDME, GSK3A, GSK3B, GSN, GSTM3, GSTZ1, GTF2A1, GTF2A2, GTF2F1, GTF2F2, GTF2H1, GTF2H5, GTF3C4, GULP1, H1-0, H1-1, H1-6, H2AC11, H2AC12, H2AX, H2AZ1, H2BC11, H2BC15, H2BC21, H3C2, H4C11, H4C3, HACD2, HADH, HAND2, HAT1, HAUS3, HBP1, HCFC1, HCLS1, HDAC3, HDAC4, HDLBP, HEATR6, HEBP2, HERC5, HERC6, HES1, HEXIM1, HIF1A, HIGD1A, HINT1, HIP1, HIP1R, HLA-C, HLA-DPB1, HLA-E, HLF, HMGB1, HMGB2, HMGCL, HMGCR, HMGCS1, HMGN2, HMOX1, HNRNPA2B1, HNRNPAB, HNRNPF, HNRNPH1, HOXA10, HOXD10, HOXD11, HPS3, HRAS, HS3ST3B1, HSD17B10, HSD17B11, HSF1, HSP90AA1, HSPA2, HSPA5, HSPA6, HSPA9, HSPB1, HSPD1, HUNK, HUS1, IARS2, IBTK, ICAM1, ID3, ID4, IDH1, IDUA, IER2, IFI16, IFI44, IFI6, IFIT1, IFIT3, IFITM2, IFNGR1, IFNGR2, IFT43, IFTAP, IGF1R, IGF2BP2, IGFBP4, IGFBP7, IGHMBP2, IKBIP, IL10RB, IL12RB2, IL13RA1, IL16, IL17D, IL17RA, IL23A, IL6R, IL7R, IMPA1, IMPA2, ING1, INO80C, INPP4B, INPP5A, INPP5B, INTS3, INVS, IQGAP1, IQGAP3, IRF1, IRF7, IRF9, IRS2, ISCA1, ISG15, ISG20, ISYNA1, ITGA2, ITGA5, ITGA6, ITGAE, ITGAV, ITGB1, ITGB3, ITGBL1, JAG1, JAK2, JAM3, JKAMP, JMY, JUN, JUNB, JUND, KAT2B, KAT6B, KCNH2, KCNIP1, KCNIP2, KDELR1, KDM1A, KIAA0586, KIF11, KIF15, KIF20A, KIF21B, KIF2A, KIF2C, KIF3B, KIF3C, KIF4A, KIF4B, KIT, KIZ, KLF12, KLF4, KLF6, KLF9, KLHDC10, KLHL29, KLHL7, KLK6, KMT5A, KMT5B, KPNA1, KPNA2, KPNA3, KPNA5, KRAS, KRT18, KRTCAP2, LAMA3, LAMB1, LAMB2, LAMP2, LAPTM4B, LAPTM5, LARGE1, LARP7, LASP1, LATS2, LCAT, LDLR, LETMD1, LGALS1, LGALS3, LGMN, LGR5, LHX2, LIPG, LLGL1, LMNB1, LMO4, LNPEP, LNX2, LPAR1, LPCAT1, LPIN2, LRIG2, LRP5, LRP8, LRRC8D, LRRTM2, LSM2, LSR, LST1, LTB4R, LY6E, LY6G5C, LYN, M6PR, MACROH2A1, MAD2L1, MAD2L2, MADD, MAF, MAFF, MAG, MAGEB2, MAGED1, MAGI2, MALT1, MAML2, MAML3, MAN1C1, MAN2A1, MAN2A2, MAOA, MAP1B, MAP2K1, MAP2K4, MAP2K5, MAP2K6, MAP2K7, MAP3K13, MAP3K6, MAP3K7, MAP9, MAPK1, MAPK10, MAPK13, MAPK14, MAPK3, MAPK7, MAPK8, MAPK9, MAPKAP1, MAPKAPK3, MAPT, MARF1, MARK2, MAST3, MATN2, MBD2, MBP, MCAM, MCAT, MCM3, MCM4, MCM6, MCM7, MDFI, MDM2, MED1, MED17, MED18, MEF2D, MEIS2, MERTK, METRN, METTL16, MEX3B, MFSD1, MGAT1, MGAT4A, MGRN1, MIA2, MICB, MIEN1, MIPEP, MKRN1, MLH1, MLIP, MMP14, MNT, MOAP1, MOBP, MORC2, MOSPD3, MPDU1, MRE11, MREG, MRPL10, MRPL3, MRPL42, MRPL51, MRPS12, MRPS18A, MSMO1, MSRB2, MSTO1, MT1E, MT1F, MTCH2, MTDH, MTERF4, MTHFD2, MTIF2, MTRFR, MX1, MYADM, MYBL1, MYBL2, MYEF2, MYH9, MYLIP, MYO1E, MYO5B, MYO5C, MYO6, MYO9B, N4BP2L2, NAA15, NAB1, NAB2, NAE1, NAP1L1, NAPA, NAT1, NAV2, NAV3, NAXE, NBN, NCAM1, NCAPD2, NCBP1, NCBP3, NCOA1, NCOA2, NCOA3, NCOA6, NCOR2, NDRG1, NDUFA6, NDUFAB1, NDUFB5, NDUFB6, NDUFB9, NDUFC1, NDUFS2, NECAP1, NEK1, NEK2, NEK6, NEMP1, NEO1, NF1, NFATC3, NFE2L1, NFE2L3, NFIB, NFIL3, NFKB1, NFKB2, NFKBIA, NFKBIB, NFKBIE, NFS1, NFYB, NGDN, NGFR, NHERF1, NHLRC3, NHP2, NID1, NIM1K, NISCH, NKAIN1, NKX2-2, NMD3, NME1, NMRK1, NOAZFP, NOC4L, NOD1, NOLC1, NOP14, NOTCH2, NPL, NPLOC4, NPNT, NQO1, NR2F1, NR3C1, NR4A1, NR5A2, NR6A1, NRAS, NRCAM, NRF1, NSMF, NT5E, NTHL1, NTS, NUCKS1, NUDT4, NUMB, NUP85, NUP88, NUPR1, NUSAP1, NXF3, NXN, OAS1, OCLN, OCRL, OPN3, OPRD1, OPTN, ORAI3, ORC1, ORC5, OSBP2, OSBPL10, OSBPL1A, OSMR, OSTC, OXSM, P2RX5, PABPC1, PABPC4, PAFAH1B3, PAICS, PAIP2B, PAK4, PAK5, PANK4, PARN, PARP1, PARP11, PAX6, PBX3, PCCA, PCDH18, PCGF2, PCK2, PCNA, PCSK6, PDCD10, PDCD6, PDE4B, PDGFC, PDGFRA, PDGFRL, PDHX, PDIA3, PDIA4, PDIA5, PDLIM3, PDPK1, PDPN, PDS5B, PDZRN4, PEBP1, PELI1, PER2, PEX11A, PEX19, PFKFB4, PFKL, PGAM1, PGAP3, PGF, PGK1, PGM1, PGM2, PHACTR1, PHACTR2, PHB1, PHB2, PHF20L1, PHLDA1, PI4KA, PIAS2, PICALM, PIDD1, PIF1, PIGG, PIGH, PIH1D2, PIK3CA, PIK3CB, PIK3CD, PIK3R3, PIM2, PINX1, PITPNA, PKD2, PKN3, PLA2G4A, PLA2G4B, PLAA, PLAAT4, PLAG1, PLBD1, PLCB1, PLCB3, PLCG1, PLCXD2, PLEKHB2, PLIN2, PLIN3, PLK1, PLOD2, PLPP1, PLSCR1, PLXNC1, PML, PNMA1, PNPO, PNPT1, PODXL, POFUT2, POGK, POLA2, POLD1, POLD3, POLD4, POLE, POLR1E, POLR2C, POLR2F, POLR2H, POLR2I, POLR2K, POLR2L, POLRMT, POSTN, PPA1, PPARD, PPIA, PPIB, PPIF, PPP1R12A, PPP1R14A, PPP1R8, PPP1R9B, PPP2CA, PPP2R1B, PPP2R5D, PPP3CB, PPP6C, PPT1, PRDX5, PRELID1, PREX1, PRICKLE1, PRKAB2, PRKACA, PRKACB, PRKAG1, PRKAR2B, PRKCA, PRKCD, PRKD1, PRKD3, PRKDC, PRKRIP1, PRKX, PRMT7, PRNP, PROSER2, PRPF3, PRPF38A, PRPF40A, PRR11, PRRX1, PSAT1, PSEN1, PSEN2, PSMA1, PSMA2, PSMA3, PSMA4, PSMA5, PSMA6, PSMA7, PSMB1, PSMB2, PSMB4, PSMB9, PSMC2, PSMC4, PSMC5, PSMD10, PSMD11, PSMD12, PSMD2, PSMD4, PSMD5, PSMD8, PSMD9, PSME1, PSME2, PSMG1, PTGDS, PTGR1, PTK2, PTK2B, PTK7, PTMA, PTP4A2, PTPN1, PTPN12, PTPN13, PTPN2, PTPN3, PTPN4, PTPN9, PTPRF, PTPRM, PTPRO, PTS, PUDP, PUM3, PUS1, PXDN, PXN, PYGB, QNG1, QPRT, QSOX1, RAB11FIP5, RAB2B, RAB31, RAB34, RAB3B, RAB3GAP1, RAC1, RAD1, RAD23B, RAD51, RAD51C, RAD54B, RAF1, RALY, RANBP1, RANBP2, RAP1A, RAP1GAP, RAP1GAP2, RAP1GDS1, RAP2B, RAPGEF1, RAPGEF4, RAPGEFL1, RAPH1, RARB, RARRES1, RARRES2, RARS1, RASA1, RASD1, RASSF5, RAVER2, RBBP4, RBBP7, RBFOX1, RBFOX2, RBKS, RBL1, RBM14, RBM39, RBM45, RBMS2, RBMX, RCBTB2, RCC1, RCHY1, RCN1, RCOR1, RDH10, RDH5, RDX, REC8, RECQL4, RECQL5, REL, RELA, RELB, RERE, RERG, REV1, RFC3, RFC4, RFC5, RFWD3, RFX7, RGL1, RGS10, RGS12, RGS14, RGS16, RGS2, RHCE, RHEB, RHOF, RHOQ, RHOT2, RIBC2, RIOK3, RIPK2, RIPOR2, RMDN1, RNASE4, RND3, RNF10, RNF11, RNF115, RNF144B, RNF149, RNF182, RNF213, RNF24, RNF31, RNF38, RNF4, RNH1, RO60, ROCK1, ROPN1B, ROPN1L, RPA1, RPA2, RPL11, RPL12, RPL15, RPL17, RPL22, RPL23, RPL26, RPL26L1, RPL27, RPL3, RPL30, RPL35A, RPL39, RPL5, RPN2, RPRD2, RPS10, RPS11, RPS12, RPS19, RPS26, RPS27A, RPS28, RPS4X, RPS5, RPS6KA3, RRAGD, RRM1, RRM2, RRM2B, RRP15, RSBN1, RSF1, RSPRY1, RSU1, RTN4, RUNX1, RUSC2, RXRB, RXYLT1, S100A10, S100A11, SAC3D1, SAFB, SAP30BP, SASH1, SAT1, SBNO2, SCG5, SCO2, SCP2, SDC1, SDC3, SDC4, SDCCAG8, SDF2L1, SDHA, SDHB, SEC14L1, SEC22B, SEC62, SEH1L, SELENBP1, SELENOH, SELENOP, SEMA3B, SEMA3D, SEMA3E, SEMA4C, SEMA7A, SENP6, SERPINA5, SERPINB8, SERPINF1, SERTAD3, SF3B3, SF3B4, SF3B5, SFRP2, SGK1, SGSM2, SH2B3, SH3BGR, SH3BP2, SH3GLB2, SH3PXD2A, SH3RF1, SH3TC1, SHC1, SHC2, SHC3, SHROOM2, SIAH1, SIRT2, SKA2, SKP1, SLC12A6, SLC16A3, SLC1A3, SLC20A1, SLC22A4, SLC23A2, SLC24A1, SLC25A15, SLC25A16, SLC25A28, SLC29A2, SLC2A1, SLC2A3, SLC2A8, SLC30A1, SLC31A1, SLC35A2, SLC35B2, SLC35F2, SLC38A1, SLC38A6, SLC38A7, SLC39A11, SLC3A2, SLC40A1, SLC43A1, SLC44A1, SLC5A4, SLC66A3, SLC7A8, SLC9A1, SLF2, SLFN12, SLK, SLPI, SMAD3, SMAD4, SMAD7, SMARCA1, SMARCA2, SMARCA4, SMARCAL1, SMARCD1, SMARCD2, SMARCD3, SMG5, SMG6, SMIM13, SMIM14, SMURF2, SMYD2, SNAP29, SNRNP70, SNRPD1, SNRPG, SNTA1, SNU13, SNX6, SOCS3, SOCS5, SOCS7, SOD1, SOD2, SORBS1, SOX2, SOX4, SOX5, SOX6, SOX8, SP100, SP110, SPAG5, SPAG9, SPARC, SPATA13, SPHK1, SPHK2, SPON1, SPON2, SPOPL, SPP1, SPRY1, SPSB2, SPTLC1, SRC, SRD5A1, SRGN, SRI, SRM, SRSF1, SRSF10, SRSF4, SRSF5, SRSF6, SRSF9, SRXN1, SSBP1, SSR2, SSRP1, SSX1, ST13, ST3GAL5, ST6GALNAC4, STARD10, STARD3, STAT2, STC2, STIP1, STK10, STK11, STK17A, STK17B, STK25, STK40, STOM, STRADB, STRAP, STUB1, STX2, STX5, STXBP1, STXBP5, SUMO1, SUMO2, SUN1, SUPT6H, SUPV3L1, SWT1, SYTL2, SYVN1, TACC3, TAF15, TAF1D, TAF4, TAF5, TAF6L, TAF7, TAF8, TAGLN, TAGLN2, TALDO1, TAOK3, TAPBP, TATDN2, TBP, TBXAS1, TCEA2, TCF3, TCF4, TCF7, TCF7L1, TCF7L2, TEAD3, TERF2, TEX11, TFAP2A, TFCP2, TFCP2L1, TFR2, TFRC, TGFB2, TGFB3, TGFBR1, TGFBR2, TGIF2, THBS1, THBS3, THBS4, THEMIS2, THTPA, THY1, TIGD5, TIMM13, TIMM17A, TIMM44, TIMP1, TIMP3, TIPARP, TIPIN, TJP2, TK1, TLCD1, TLE1, TLN1, TLR2, TM2D2, TM9SF4, TMCC1, TMCC3, TMED10, TMED5, TMEM106B, TMEM108, TMEM123, TMEM143, TMEM234, TMEM62, TMEM71, TMEM97, TMPO, TMT1B, TMX1, TMX4, TNC, TNFAIP1, TNFRSF10B, TNFRSF21, TNFSF10, TNFSF12, TNK2, TNNI3, TNPO1, TNPO3, TNS1, TOB1, TOM1L1, TOMM22, TOMM70, TONSL, TOP1MT, TOR1A, TOR1AIP1, TOX, TP53INP1, TP73, TPM1, TPP2, TPRKB, TRABD, TRAF3, TRAF3IP2, TRAF6, TRAF7, TRAM2, TRAP1, TRAPPC2, TREX1, TRIB3, TRIM22, TRIM25, TRIM26, TRIM27, TRIM28, TRIM38, TRIM6, TRIM68, TRIM8, TRIP13, TRIR, TRMT1, TRPC1, TRPS1, TRPV1, TRPV4, TRRAP, TSC22D2, TSPAN3, TSPAN4, TSPAN5, TSPYL1, TTC39C, TTK, TUBA1A, TUBA4A, TUBB, TUBB2A, TUBB4B, TUBG1, TUG1, TWSG1, TXN, TXNDC5, TYSND1, UBB, UBC, UBE2D1, UBE2D2, UBE2D3, UBP1, UBQLN2, UBR2, UBR4, UCK2, UGCG, UHRF1, UQCRQ, URB2, USF1, USF2, USP1, USP10, USP18, USP2, USP42, USP46, VAMP2, VAMP3, VAMP4, VASP, VCP, VDAC1, VDAC2, VDAC3, VDR, VEZT, VLDLR, VOPP1, VPS37B, VPS54, VWA5A, WASF1, WBP1L, WDR91, WFS1, WNK2, WWOX, WWTR1, XAB2, XBP1, XPC, YARS1, YBX1, YBX3, YEATS4, YES1, YIPF6, YKT6, YWHAE, YWHAQ, YWHAZ, ZBED4, ZBTB17, ZBTB18, ZBTB20, ZBTB38, ZBTB43, ZC3H15, ZCCHC24, ZCCHC3, ZDHHC3, ZFP36, ZFP36L1, ZFP36L2, ZKSCAN1, ZKSCAN3, ZMIZ2, ZMYND10, ZNF180, ZNF222, ZNF230, ZNF264, ZNF335, ZNF415, ZNF420, ZNF45, ZNF512B, ZNF516, ZNF605, ZNF641, ZNF76, ZNF808, ZNF827, ZNHIT3, ZNRD2, ZWINT

Column: NIHMS882515-supplement-Supp_Table_4.xlsx-GSEA_Genesets_Analyzed-HINT2
Caption: to annotate differentially enriched biological pathways (Fig. 2b, c, Extended Data Fig. 4, and **Supplementary Table 4a–f**)
Genes (1765): ABAT, ABCE1, ABCF2, ABCF3, ABHD2, ACAA1, ACAA2, ACACB, ACAP2, ACAP3, ACBD3, ACBD4, ACKR3, ACOX1, ACSL3, ACSL4, ACSS3, ACTB, ACTG1, ACTN1, ACVR1B, ADCY3, ADCY6, ADCY7, ADCY9, ADD1, ADM, ADRA2B, ADSL, AEBP1, AFF1, AGBL5, AGRN, AHNAK, AIFM2, AIMP1, AK2, AK7, AKAP11, AKAP12, AKAP9, AKIRIN2, AKR7A2, ALAD, ALAS1, ALCAM, ALDH3A1, ALDH7A1, ALG2, ALG9, AMFR, ANAPC16, ANGPT1, ANKFY1, ANKLE2, ANO5, ANP32A, ANP32B, ANXA5, AP2S1, AP3S1, AP5Z1, APAF1, APBB1, APC, APLN, APOBEC3G, APOC1, APOE, APOL2, APP, AQP11, ARAP1, ARF3, ARFGEF1, ARFGEF2, ARHGAP10, ARHGAP18, ARHGAP35, ARHGDIB, ARHGEF1, ARHGEF10L, ARHGEF2, ARHGEF25, ARHGEF28, ARHGEF3, ARHGEF37, ARL2, ARL4D, ARNT, ARPC3, ARSK, ASIC1, ASL, ASNS, ASPH, ASPM, ASS1, ATF2, ATF3, ATG12, ATG4C, ATIC, ATM, ATP10B, ATP10D, ATP11A, ATP2A1, ATP5F1A, ATP5F1B, ATP5F1C, ATP5F1D, ATP5MC2, ATP5ME, ATP5MF, ATP5MG, ATP6V0A1, ATP6V0B, ATP6V0D1, ATP6V0E1, ATP6V0E2, ATP6V1B1, ATP6V1B2, ATP6V1E1, ATP7A, ATP7B, ATXN1, ATXN10, AURKB, AZGP1, B2M, B3GALNT1, B4GALT1, BACE2, BAX, BCAR1, BCKDHA, BCKDHB, BCL11A, BCL2, BCL2L1, BCL2L2, BCS1L, BEST1, BEX4, BHLHA15, BIRC2, BIRC3, BKGD, BLCAP, BLM, BMI1, BMP1, BMP2, BNIP3L, BOP1, BPGM, BPHL, BRCA1, BRCA2, BRD2, BRF2, BRSK1, BRSK2, BSCL2, BSDC1, BSG, BST2, BTBD3, BTBD9, BTG2, BTN3A2, BUB1, BUB1B, BYSL, C11orf24, C12orf75, C18orf21, C1GALT1, C1R, C22orf39, C2orf72, C5, CA9, CACNA2D1, CACNB1, CAD, CALD1, CALM2, CALM3, CALR, CAMTA1, CAND1, CAND2, CAPN3, CAPN5, CARD8, CASK, CASP10, CASP3, CASP6, CASP7, CASP8, CASP9, CBL, CBX3, CBX7, CCN1, CCN2, CCNA2, CCNB2, CCND1, CCND3, CCNE1, CCNG1, CCNH, CCNI, CCNO, CCP110, CCPG1, CCSAP, CCT3, CCT5, CCT7, CD109, CD164, CD200, CD55, CD68, CD74, CD82, CD83, CDC123, CDC25A, CDC25B, CDC25C, CDC34, CDC37, CDC37L1, CDC42, CDC42BPB, CDC42BPG, CDC42EP1, CDC42EP2, CDC45, CDC6, CDCA3, CDH1, CDH11, CDH13, CDK1, CDK12, CDK14, CDK16, CDK2, CDK2AP1, CDK5R1, CDK5RAP2, CDK6, CDKN1A, CDKN1B, CDKN1C, CDKN2A, CDKN2AIP, CDKN2B, CDS1, CDS2, CDT1, CEBPD, CELF2, CENPA, CENPF, CENPK, CEP192, CEP250, CERS4, CFL2, CFLAR, CGRRF1, CHAF1B, CHEK1, CHEK2, CHFR, CHIC1, CHMP4A, CHMP6, CHPT1, CIAO3, CIRBP, CITED2, CKAP4, CKAP5, CKS1B, CKS2, CLASP2, CLDN15, CLDN7, CLIC4, CLIP1, CLK1, CLK3, CLOCK, CLTA, CLTRN, CLYBL, CMTM4, CMTM6, CNOT2, CNTNAP1, COASY, COG2, COG7, COL11A1, COL16A1, COL27A1, COL2A1, COL3A1, COL4A5, COL4A6, COL6A2, COL8A2, COL9A2, COL9A3, COPB2, COPS8, COQ10B, CORO1C, COTL1, COX4I1, CPEB1, CPEB3, CPPED1, CPS1, CPSF1, CPSF7, CPT1A, CPVL, CRB3, CREB1, CREBBP, CREBZF, CRIP1, CRIP2, CROT, CRYAB, CRYBB2, CRYL1, CSAD, CSK, CSNK1G1, CSNK2B, CSPG5, CST3, CSTF1, CTDSP2, CTDSPL, CTH, CTPS1, CTSF, CTSH, CTSL, CTSV, CUL2, CUL4B, CUL5, CXCR4, CYB561, CYB5R2, CYBB, CYCS, CYLD, CYP26B1, CYP27A1, CYP27B1, CYP2J2, DAAM1, DAB2, DAD1, DAG1, DBF4, DBI, DCBLD2, DCK, DCTPP1, DCUN1D4, DDIT3, DDIT4, DDX1, DDX18, DDX39A, DDX54, DECR1, DGKI, DHX38, DHX8, DIABLO, DIMT1, DLC1, DMD, DMXL1, DNAJA1, DNAJA3, DNAJA4, DNAJB4, DNAJB5, DNER, DOCK4, DOK1, DOK4, DOP1B, DPCD, DPH2, DPM1, DPYSL2, DRC4, DSCC1, DST, DUSP1, DUSP10, DUSP14, DUSP22, DUSP3, DUSP6, DUSP7, DVL1, DYNLRB1, DYRK3, DZIP3, E2F2, E2F8, EBP, ECE2, ECH1, ECHDC1, ECM1, ECPAS, EDC3, EDEM1, EDF1, EDNRB, EEF1B2, EFNA3, EFNA4, EFNB1, EFNB2, EFTUD2, EGLN1, EGR1, EGR2, EHD1, EHMT2, EID2, EIF1, EIF2A, EIF2AK1, EIF2AK2, EIF2AK3, EIF3C, EIF3D, EIF3F, EIF3H, EIF3I, EIF4EBP2, ELOVL2, ELOVL5, EMC8, EMID1, EMP3, ENO1, ENO2, ENO3, ENPP2, EP300, EPHA3, EPHB3, EPHB4, ERBB2, ERMN, ESYT2, ETNK1, ETS2, ETV5, ETV6, EVC, EVPL, EXO1, EXOSC2, EXOSC3, EXOSC7, EXT1, EZH2, EZR, F5, F8, FADS1, FAIM2, FAM110A, FAM110B, FAM13A, FAM20C, FAM3C, FAM50A, FANCL, FARS2, FARSA, FBN1, FBP1, FBXO11, FBXO6, FBXO7, FBXW5, FCGRT, FDFT1, FDPS, FDXR, FERMT1, FES, FEZ1, FGD1, FGD6, FGF2, FGFR1, FGFR4, FGL2, FH, FIS1, FKBP11, FKBP2, FLOT2, FLRT1, FMNL2, FMO5, FOS, FOXC1, FOXD3, FOXO1, FOXO3, FRMD4B, FST, FTH1, FTL, FUS, FUT4, FXN, FXYD3, FXYD6, FZR1, GAB2, GABARAPL1, GAL3ST4, GALNT1, GALNT12, GALNT6, GALT, GAPDH, GART, GAS6, GBA1, GCA, GCH1, GCHFR, GCLC, GCLM, GCNT2, GCSH, GEMIN2, GEMIN5, GFRA3, GFUS, GGA2, GGCT, GGH, GINS2, GJA1, GJA3, GJB1, GJB2, GLA, GLB1, GLB1L2, GLIS3, GLS, GLUD1, GLUD2, GM2A, GMFB, GMFG, GMPPB, GNA11, GNAI1, GNAI2, GNAZ, GNB2, GNB3, GNG11, GNG12, GNG4, GNPAT, GNPNAT1, GOLIM4, GOLM1, GOLT1B, GOSR1, GOT2, GPAT4, GPC1, GPI, GPNMB, GPR173, GPR19, GPR37, GPRASP3, GPS2, GPSM3, GPX1, GPX3, GPX4, GRB14, GRB2, GREB1, GRIA3, GRIK2, GRIN2B, GRK6, GRPEL1, GRPEL2, GSDME, GSK3B, GSKIP, GSPT2, GSTA4, GSTK1, GTF2E1, GTF2F1, GTF2F2, GTF2H2, GTF2I, GTPBP2, GTPBP4, GTSE1, GUCY1B1, GUSB, H1-0, H1-1, H1-6, H2AC11, H2AC4, H2AC6, H2AZ1, H2BC17, H2BC5, H2BC9, H4C1, H4C3, HACD3, HADHA, HADHB, HARS1, HAS3, HBE1, HBEGF, HCFC1R1, HDAC3, HDAC9, HDLBP, HEBP1, HERC3, HERC6, HERPUD1, HERPUD2, HEXIM1, HEXIM2, HEY2, HGSNAT, HINT1, HIP1, HIPK2, HLA-A, HLA-B, HLA-C, HLA-DMA, HLA-DPB1, HLA-E, HLA-F, HMCES, HMGB1, HMGB2, HNRNPA0, HNRNPF, HNRNPH2, HNRNPH3, HNRNPL, HS3ST3B1, HSBP1, HSF2, HSF2BP, HSP90B1, HSPB1, HSPD1, HSPE1, HTT, HUS1, HVCN1, HYAL1, ICA1, ICAM1, ICMT, ID2, IDE, IDS, IER2, IFI27L2, IFI35, IFI44, IFIH1, IFIT1, IFIT5, IFITM1, IFNGR1, IFRD2, IFT88, IGBP1, IGF1R, IGF2BP2, IGFBP2, IGFBP4, IGFBP5, IGFBP7, IGSF3, IKBIP, IKZF2, IL13RA1, IL17RB, IL23A, ILF3, IMP3, IMPA1, INHA, INO80D, INPP4A, INPP4B, INPP5F, INSIG1, IP6K1, IQGAP1, IQGAP3, IQSEC1, IREB2, IRF4, IRF9, IRS2, ISCA1, ISCU, ISG20, ISOC1, ISYNA1, ITGA1, ITGA2, ITGA5, ITGAV, ITGB1, ITGB1BP1, ITGB6, ITGBL1, ITPR2, ITSN1, IVNS1ABP, JAG2, JAK2, JAZF1, JMJD6, JUN, JUNB, JUND, JUP, KARS1, KAT2B, KATNA1, KBTBD11, KBTBD2, KBTBD8, KCNJ14, KCNK1, KCNS3, KCTD10, KDM5B, KHK, KIF11, KIF15, KIF1B, KIF22, KIF23, KIF3A, KIF3B, KIF3C, KIF4A, KIF5B, KIT, KITLG, KLF10, KLF15, KLF4, KLF6, KLF7, KMO, KPNA1, KPNA4, KPNA5, KRABD3, KRAS, KRT18, KSR1, L2HGDH, LAMB1, LAMC1, LAMP1, LAMP2, LAMTOR3, LAPTM4A, LAT, LATS1, LATS2, LDAH, LDB1, LDHB, LDLR, LEF1, LEPR, LETM1, LGALS1, LGALS3BP, LHFPL2, LHX6, LIMK1, LIMS1, LINS1, LIPG, LMAN1, LMF1, LMNB1, LMO7, LNPEP, LONP2, LPAR1, LPAR2, LPL, LRCH4, LRIG1, LRIG3, LRP1, LRP6, LRRC20, LRRC59, LRRTM2, LSM1, LSM14A, LSR, LTBP1, LTBP3, LUC7L3, LYPD1, LYPLA1, MAD1L1, MAD2L1, MAGEB2, MAGED1, MAGED2, MAGI3, MAGT1, MAL, MAML1, MAML2, MAOA, MAP1LC3B, MAP1S, MAP2, MAP2K1, MAP2K2, MAP2K4, MAP2K5, MAP2K6, MAP3K11, MAP3K12, MAP3K14, MAP3K7, MAP4K2, MAP4K4, MAPK1, MAPK10, MAPK11, MAPK13, MAPK14, MAPK3, MAPK6, MAPK8, MAPK9, MAPRE1, MAPT, MAT2A, MAT2B, MBNL1, MBP, MCAT, MCC, MCL1, MCM3, MCM4, MCOLN2, MCU, MDFI, MDM2, MED1, MED10, MED13L, MED16, MED18, MED30, MEF2C, MEIS1, MERTK, MESD, MET, METAP2, MFAP3, MFAP3L, MGP, MIB2, MIF4GD, MITF, MLF1, MLXIP, MMP14, MMS22L, MOB1A, MOV10, MPDU1, MPP7, MPPED2, MPZL3, MRPL19, MRPS21, MRPS28, MSI2, MSN, MSTO1, MT2A, MTAP, MTBP, MTHFD2, MTMR2, MTX2, MUTYH, MVD, MX1, MXD1, MXD4, MXRA8, MYB, MYC, MYH10, MYO1C, MYO1E, MYO6, MYOT, MYRF, NAA50, NAE1, NAGK, NAMPT, NAP1L2, NAP1L4, NAT1, NBEAL2, NBN, NCAPD2, NCK1, NCK2, NDFIP1, NDRG1, NDRG2, NDUFA7, NDUFB10, NDUFB3, NDUFC1, NDUFC2, NDUFS4, NECTIN3, NEK2, NEK7, NELFCD, NELFE, NEU1, NFATC2, NFATC3, NFIB, NFIL3, NFKB1, NFKB2, NFKBIA, NFRKB, NFYA, NIBAN1, NME1, NMT1, NNT, NOL7, NONO, NOP10, NOTCH2, NPLOC4, NPM1, NPM2, NPNT, NQO1, NR2C2, NR2F1, NR3C1, NR4A1, NRAS, NRDE2, NRIP3, NRP1, NSD2, NSDHL, NSUN2, NT5C3A, NT5DC2, NT5E, NTHL1, NTN1, NUB1, NUBP2, NUCLEOLIN, NUP133, NUP153, NUP188, NUP214, NUP43, NUSAP1, OAZ3, OBSL1, OCEL1, OPHN1, OPN3, ORAI1, ORC1, ORC2, ORC3, OSBPL1A, OSBPL8, OXSR1, P2RY1, P4HA1, PADI2, PAF1, PAFAH2, PAICS, PAK1, PAK2, PALLD, PALM2AKAP2, PANK1, PANX2, PAOX, PAPSS1, PAQR4, PARD6G, PARP1, PARP14, PATL1, PAWR, PBK, PBRM1, PBX1, PC, PCDH20, PCLAF, PCMT1, PCNA, PCOLCE2, PCSK7, PDCD10, PDCD11, PDCD4, PDE4B, PDE4C, PDE8A, PDGFA, PDGFRA, PDIA3, PDK1, PDK4, PDLIM3, PDPK1, PDS5B, PDXDC1, PDXK, PEG10, PER1, PEX10, PEX11G, PFKP, PFN2, PGF, PGLS, PHACTR2, PHB1, PHC2, PHF10, PHF5A, PHKB, PHLDA1, PHLDA2, PHYKPL, PIBF1, PICALM, PICK1, PIERCE1, PIEZO1, PIF1, PIGB, PIGK, PIGO, PIGQ, PIGW, PIK3AP1, PIK3CA, PIK3CB, PIK3CD, PIK3R1, PIK3R2, PIK3R3, PIMREG, PIN1, PINK1, PITPNA, PKM, PKN1, PLA2G12A, PLAA, PLAAT3, PLBD1, PLCG1, PLCL1, PLD1, PLD3, PLEC, PLEK2, PLEKHO1, PLIN2, PLK2, PLPP1, PLS1, PLSCR1, PLTP, PLXNC1, PLXND1, PNO1, PNP, PNRC1, PNRC2, POC1A, POGZ, POLA1, POLD1, POLD3, POLE, POLE2, POLR1B, POLR2A, POLR2D, POLR3C, POLRMT, POSTN, POU2F1, POU4F1, PPARGC1A, PPFIA4, PPIC, PPID, PPM1H, PPM1K, PPP1R10, PPP1R18, PPP1R3D, PPP1R9B, PPP2CB, PPP2R1B, PPP2R5A, PPP2R5D, PPP3CA, PPP3CB, PPP3CC, PPP5C, PRC1, PRDX1, PRDX5, PREX1, PRIM1, PRKAA1, PRKAB1, PRKAG2, PRKAR1A, PRKCD, PRKCE, PRKCSH, PRNP, PRP4K, PRPF38B, PRRC2C, PRUNE1, PSAP, PSAT1, PSEN2, PSIP1, PSMA2, PSMA3, PSMA6, PSMA7, PSMB2, PSMB4, PSMB5, PSMC5, PSMC6, PSMD10, PSMD11, PSMD12, PSMD13, PSMD14, PSMD3, PSMD5, PSMD7, PSMD9, PSME2, PSTPIP2, PTBP1, PTGDS, PTGES3, PTMA, PTPN12, PTPN14, PTPN18, PTPN2, PTPRA, PTPRO, PUS1, PXMP4, PYCR1, RAB1A, RAB29, RAB2B, RAB34, RAB3D, RAB4A, RAB5B, RABEP1, RABEP2, RAC1, RAC3, RACGAP1, RAD17, RAD54L, RAE1, RALGAPA2, RALGDS, RAMP1, RAN, RANBP2, RANGAP1, RAP1GAP, RASA1, RASGRP1, RASSF4, RASSF5, RBBP4, RBBP7, RBBP9, RBIS, RBM12B, RBM25, RBM3, RBPJ, RBPMS, RBX1, RC3H2, RCAN1, RCC2, RCL1, RDH11, RECQL, REPS2, RERE, RERG, REST, RETSAT, REV3L, RFC3, RFC4, RFLNB, RGL2, RGS16, RGS19, RHEB, RHOA, RHOB, RHOBTB3, RHOF, RHOQ, RHOU, RHOV, RIDA, RIGI, RILPL2, RIOK3, RIPOR2, RMP64, RNASE1, RND1, RNF139, RNF169, RNF5, RNF7, RNH1, ROBO3, ROCK1, ROPN1, ROPN1B, RPA1, RPA2, RPA3, RPIA, RPL11, RPL18, RPL23A, RPL27, RPL30, RPL31, RPL36AL, RPL37, RPL39L, RPL4, RPL6, RPS16, RPS25, RPS27, RPS27A, RPS29, RPS3, RPS5, RPS6, RPS6KA5, RPS6KB1, RPS6KC1, RRAS, RRM1, RRM2, RRP12, RSRP1, RTCB, RTP4, RUNX1, RXYLT1, S100A1, S100A13, S100A4, S100A6, SAC3D1, SACK1H, SAFB, SAMD4A, SAP30, SAR1A, SART3, SAT1, SATB1, SBF1, SBK1, SC5D, SCARB1, SCHIP1, SCNN1D, SDC2, SDF2, SDHA, SDHAF1, SEC24B, SEC24D, SEC61G, SEL1L, SEL1L3, SELENBP1, SELENOI, SELENOS, SEMA3C, SERINC3, SERPINH1, SERTAD3, SESN1, SETD1A, SETD2, SF1, SF3B1, SFI1, SFPQ, SFRP1, SFXN3, SFXN5, SGCB, SGCD, SGK2, SGK3, SGO2, SGTA, SH2B1, SH3BP1, SH3BP4, SH3D19, SH3GL1, SH3GL3, SH3GLB1, SH3KBP1, SHC3, SHE, SIAH2, SIN3A, SIRT2, SKAP2, SKI, SKP2, SLC12A2, SLC16A14, SLC17A5, SLC19A2, SLC20A2, SLC22A5, SLC24A1, SLC25A10, SLC25A32, SLC25A45, SLC25A5, SLC29A1, SLC29A4, SLC2A3, SLC33A1, SLC38A7, SLC39A6, SLC3A2, SLC40A1, SLC44A1, SLC4A11, SLC50A1, SLC6A6, SLC6A8, SLC6A9, SLC7A11, SLC7A5, SLC7A6, SLC9D1, SLCO4A1, SLF2, SLIRP, SMAD2, SMAD3, SMAD9, SMARCD3, SMC2, SMG7, SMURF2, SNAP29, SNRPA1, SNRPB, SNU13, SNW1, SNX10, SNX17, SOD1, SORBS1, SORD, SORT1, SOS1, SOS2, SOX13, SOX4, SP100, SP2, SPARC, SPATS2, SPCS3, SPEF2, SPHK1, SPOCK1, SPON2, SPP1, SPPL3, SPSB3, SPTAN1, SPTBN2, SRC, SRD5A1, SREBF2, SRP68, SRPK2, SRRT, SRSF11, SSR1, ST3GAL2, ST6GAL1, ST6GALNAC2, ST8SIA5, STAG1, STAG2, STARD5, STAT1, STIM1, STK10, STK11, STK17B, STK38L, STK39, STOM, STRADB, SUCLG2, SUFU, SUMO1, SUV39H2, SYDE1, SYNCRIP, SYTL2, TAB2, TAF1D, TAF4B, TAF6L, TAGLN2, TANK, TAOK2, TAP2, TARDBP, TBL1X, TBL1XR1, TBL2, TCEA1, TCEAL1, TCF12, TCF25, TCF3, TCF4, TCF7, TCP11L1, TENT4A, TERF2IP, TERT, TFAP4, TFB1M, TFB2M, TFR2, TFRC, TGFB2, TGFBR1, TGFBR3, TGIF1, THBS2, THBS3, THBS4, THOC3, THOP1, TIAL1, TIGAR, TIMM10, TIMM17A, TIMM17B, TIMM22, TIMP1, TIMP3, TJP1, TK1, TKTL1, TLE3, TLE5, TM4SF1, TMA7, TMBIM6, TMED10, TMEM116, TMEM120B, TMEM131L, TMEM158, TMEM231, TMEM267, TMEM45A, TMEM50A, TMEM63A, TMPO, TMT1A, TMX4, TNC, TNFAIP3, TNFAIP8, TNFRSF14, TNFRSF1A, TNFSF9, TNK1, TNNI3, TNRC6B, TNS1, TOM1L1, TOMM20, TOP2A, TOPBP1, TP53INP1, TP73, TPM1, TPM4, TPMT, TPST2, TRA2A, TRAF2, TRAF5, TRAF6, TRAK1, TRAP1, TRAPPC10, TRAPPC2, TRIAP1, TRIB1, TRIM2, TRIM21, TRIM25, TRIM38, TRIP6, TRMT10B, TRMT11, TRMT5, TRNT1, TRPC1, TSC1, TSEN15, TSG101, TSHZ1, TSPAN12, TSPAN15, TSPAN5, TSPAN8, TSPYL2, TSSC4, TTC3, TTC39A, TTLL3, TTLL7, TUBB2A, TUBB4A, TUBG1, TUBGCP5, TULP4, TWF1, TYMS, U2AF1, UAP1, UBA6, UBAC1, UBB, UBE2D1, UBE2D2, UBE2D3, UBE2G1, UBE2G2, UBE2I, UBE2J2, UBE2L6, UBE2M, UBE2S, UBE2V2, UBR5, UBTD1, UBXN4, UCHL3, UCK1, UCK2, UGDH, UGT8, UHRF1, UMPS, UPP1, UQCR10, UQCRC1, UQCRC2, UQCRQ, USF1, USP15, USP34, USP38, USP4, USP53, USP7, UTP15, UVSSA, VAMP1, VAMP2, VARS1, VAT1, VAV2, VCAN, VCP, VDAC1, VDAC2, VEGFA, VEGFB, VPS13B, VPS26B, VPS26C, VPS28, VPS45, VPS54, VPS72, VSIG10, VWA1, VWA5A, VWF, WARS1, WASF1, WDR76, WEE1, WIPF2, WSB1, WWOX, XBP1, XPO6, XRCC5, YIPF3, YPEL1, YWHAB, YWHAE, YWHAG, YWHAH, YWHAZ, YY1, ZBTB14, ZBTB18, ZBTB5, ZBTB7B, ZCCHC8, ZDHHC13, ZFP90, ZFYVE27, ZKSCAN5, ZMAT1, ZMYND8, ZNF124, ZNF146, ZNF185, ZNF19, ZNF22, ZNF260, ZNF266, ZNF280D, ZNF346, ZNF395, ZNF501, ZNF536, ZNF565, ZNF668, ZNF76, ZNF862, ZNF91, ZNHIT3, ZWINT
